Paper: PMC11009313 (part 1 of 3)
Gene lists read by software from the paper's tables and supplementary files (Rummagene). Names were converted to human gene symbols, whatever the organism studied; row order is not kept.

Column: 41467_2024_47253_MOESM5_ESM.xlsx-cell_markers-Unnamed_7
Genes (1963): A2M AAK1 AANAT AASDHPPT ABCA4 ABHD14A ABHD2 ABLIM1 ACAP1 ACSL3 ACTA2 ACTB ACTG1 ACTN4 ADAMTS1 ADCY2 ADD1 ADD3 ADGRG1 ADGRL2 ADGRV1 ADH1B ADM AEBP1 AFAP1L2 AFDN AFF3 AGAP1 AGL AGT AHI1 AHNAK AIF1L AIPL1 AK1 AK7 AKAP11 AKAP12 AKAP14 AKAP9 AKR1B1 AKR1C3 AKR7A2 ALDH1A1 ALDOC AMER2 ANGPTL1 ANGPTL4 ANK2 ANK3 ANKRD12 ANKRD33 ANKRD33B ANKRD37 ANKRD66 ANP32B ANXA1 ANXA2 ANXA4 ANXA5 AOC2 AOPEP AP1S2 APBB2 APC APLP1 APLP2 APOD APOE APP AQP1 AQP4 ARGLU1 ARHGAP26 ARHGAP29 ARHGEF12 ARHGEF9 ARID4A ARK2C ARL3 ARL4A ARL4C ARL4D ARL6 ARL6IP1 ARL6IP5 ARMC3 ARMC9 ARPC5 ARR3 ASAH1 ASCL1 ASPM ASPN ASS1 ATAD2 ATAT1 ATCAY ATF3 ATF4 ATF5 ATP1A1 ATP1A2 ATP1A3 ATP1B1 ATP1B2 ATP2B1 ATP2B4 ATP2C1 ATP5MC1 ATP6V0A1 ATP6V0B ATP6V0E1 ATP6V1B2 ATP6V1G2 ATRAID ATRX ATXN1 ATXN7L3B AURKA AURKB B2M B3GAT2 B4GAT1 BAALC BAIAP3 BAMBI BARD1 BASP1 BAZ2B BBLN BBOF1 BCAM BCAN BCHE BCLAF1 BDH2 BEST1 BEX1 BEX2 BEX3 BEX4 BGN BHLHE22 BHLHE40 BHLHE41 BICC1 BID BIN1 BIRC5 BLCAP BLVRB BMP4 BMP7 BOC BPTF BSG BST2 BTBD17 BTBD8 BTG1 BTG2 BTG3 BUB1 BUB3 BZW2 C11orf87 C11orf96 C11orf97 C12orf57 C12orf75 C1QL1 C1R C1S C1orf54 C6orf118 C7 C7orf57 C9orf72 CA10 CA12 CA14 CA2 CA9 CABP1 CABP2 CABP5 CACNA1A CACNG3 CACNG8 CADM1 CADM2 CADM3 CADPS CALB1 CALB2 CALCOCO2 CALD1 CALM1 CALM2 CALM3 CALU CALY CAMK1D CAMK2N1 CAMK4 CAPS CAPSL CARHSP1 CAST CAV1 CAVIN1 CBLN1 CBR1 CBY1 CC2D2A CCDC146 CCDC170 CCDC181 CCDC198 CCDC30 CCDC34 CCDC40 CCDC78 CCDC80 CCDC82 CCDC88A CCL2 CCN1 CCN2 CCNA1 CCNA2 CCNB1 CCNB2 CCND1 CCND2 CCNG2 CCNO CD151 CD164 CD200 CD24 CD248 CD44 CD47 CD59 CD63 CD81 CD9 CD99 CDC20 CDC25B CDC42EP3 CDC42EP4 CDC42EP5 CDCA3 CDH11 CDH2 CDH6 CDHR1 CDK1 CDK18 CDK5R2 CDK6 CDKL5 CDKN1A CDKN1B CDKN1C CDKN2C CDKN3 CDO1 CDON CEBPB CEBPD CELF4 CELF5 CENPA CENPE CENPF CENPH CENPK CENPM CENPN CENPU CENPW CEP126 CEP170 CETN2 CFAP126 CFAP144 CFAP210 CFAP221 CFAP263 CFAP276 CFAP298 CFAP299 CFAP300 CFAP43 CFAP44 CFAP45 CFAP46 CFAP52 CFAP53 CFAP54 CFAP77 CFAP90 CFAP95 CFAP96 CFAP97D2 CFH CFL1 CHCHD10 CHD4 CHD5 CHD7 CHD9 CHGA CHL1 CHMP2B CHODL CHPF CHRDL1 CHRNA3 CHST2 CHST7 CHST9 CHURC1 CIB1 CIBAR2 CIMAP1B CIMAP3 CIMIP2B CIRSR CITED2 CKAP2 CKAP2L CKB CKS1B CKS2 CLASP2 CLCN3 CLDN1 CLDN11 CLDN4 CLDN5 CLEC11A CLIC1 CLIC5 CLIC6 CLMB CLTB CLU CLUL1 CLXN CMIP CNGB1 CNGB3 CNN3 CNRIP1 CNTLN CNTN1 CNTN3 CNTN4 CNTNAP2 COBLL1 COL11A1 COL14A1 COL15A1 COL18A1 COL1A1 COL1A2 COL2A1 COL3A1 COL4A1 COL4A2 COL5A1 COL5A2 COL6A1 COL6A2 COL6A3 COL8A1 COL8A2 COL9A1 COL9A2 COL9A3 COLEC12 COMT COPRS COPZ2 COQ4 COTL1 COX17 COX20 COXFA4 COXFA4L2 CP CPE CPLX2 CPLX3 CPLX4 CPNE2 CPNE3 CPNE4 CPXM2 CRABP1 CRABP2 CRB2 CREB3L1 CREB5 CRIP2 CRISPLD1 CRMP1 CRTAP CRX CRYAB CRYBG3 CRYM CSNK1G3 CSPP1 CSRP1 CSRP2 CST3 CSTB CTNNA2 CTNNAL1 CTSC CTSD CTSH CTSL CTSV CTTNBP2 CTXN1 CXADR CXCL12 CXCL14 CXCR4 CXXC5 CYBA CYBRD1 CYP1B1 CYP27A1 CYSTM1 DACH1 DAD1 DALRD3 DAPL1 DAW1 DBF4 DBI DCAF1 DCBLD2 DCDC2 DCLK1 DCLK2 DCN DCT DCX DDAH1 DDAH2 DDIT3 DDIT4 DDR1 DDR2 DDX18 DDX39A DDX46 DEK DEPDC1 DHFR DHRS3 DHRS7 DIPK1C DIRAS2 DKK3 DLGAP4 DLGAP5 DLK1 DMD DMKN DNAAF1 DNAAF11 DNAH12 DNAH6 DNAH7 DNAH9 DNAI3 DNAI7 DNAJC1 DNAJC15 DNAJC3 DNAL1 DNALI1 DNER DNPH1 DOK5 DOK6 DPCD DPF1 DPP7 DPT DPY30 DPYSL2 DPYSL3 DRC1 DRC12 DRC2 DRC3 DRC8 DRC9 DRD2 DSP DST DSTN DTHD1 DTNA DTNBP1 DTYMK DUSP1 DUSP26 DUSP4 DUT DYDC2 DYNC1H1 DYNC1I2 DYNLL1 DYNLRB2 DYNLT1 DYNLT2B DYNLT4 DYNLT5 DZIP3 ECHDC2 ECI1 ECI2 ECRG4 ECT2 EDNRB EEF1B2 EEF1D EFEMP1 EFEMP2 EFHC1 EFHD1 EFNB1 EFNB3 EFR3A EGF EGLN3 EGR1 ELAVL2 ELAVL3 ELAVL4 ELMOD1 ELN ELOVL4 ELP4 EMC2 EMILIN1 EMP1 EMP2 EMP3 EMX2 ENAH ENC1 ENKUR ENO1 ENO2 ENPP2 EPB41 EPB41L2 EPC1 EPCAM EPHA7 EPHB2 EPS8 ERBB4 ERC1 ERMN ESCO2 ESPN ESRRG ETFB EVA1B EVI5 EVL EYS EZH2 EZR F3 FABP4 FABP5 FABP6 FABP7 FADS3 FAIM FAM107A FAM107B FAM110B FAM111A FAM111B FAM114A1 FAM135A FAM161A FAM171B FAM181A FAM181B FAM216B FAM229B FAM81B FAM89A FANK1 FAT1 FBLN1 FBLN5 FBN1 FBXO2 FBXO32 FBXO5 FBXW7 FBXW9 FCGRT FEZ1 FEZF2 FGF13 FGF7 FGFR1 FHIT FHL1 FHL2 FILIP1L FIS1 FJX1 FKBP10 FKBP3 FLNA FLNC FLRT3 FLT1 FN1 FNBP1L FOLR1 FOS FOSB FOXG1 FOXJ1 FOXN3 FOXP2 FRMD3 FRRS1L FRY FRZB FSTL1 FSTL5 FTH1 FTL FXYD1 FXYD3 FXYD6 FZD1 FZD3 FZD5 GABARAPL2 GABRG3 GABRR3 GAD2 GADD45A GADD45B GADD45G GALNS GALNT15 GALNT3 GAP43 GAPDH GAS1 GAS6 GATB GATM GCSH GDAP1L1 GDF15 GDPD2 GEM GET1 GFAP GGH GJA1 GJD2 GLIPR2 GLIS3 GLUL GMPR GNAI1 GNAI2 GNAO1 GNAS GNAT1 GNAT2 GNB1 GNB2 GNB3 GNB5 GNG11 GNG12 GNG13 GNG2 GNG3 GNG5 GNGT1 GNGT2 GOLIM4 GOLM1 GPBP1 GPC2 GPC3 GPC4 GPI GPM6A GPM6B GPNMB GPR160 GPR162 GPR85 GPRC5B GPX3 GPX7 GPX8 GRAMD2B GRIA2 GRIA4 GRID2 GRM6 GSG1 GSN GSTP1 GTF2I GTSE1 GUCA1A GUCA1B GUCA1C GUCY1A1 GUCY1B1 GUK1 GULP1 H1-10 H1-2 H1-3 H2AJ H2AX H2AZ1 H2AZ2 H3-3A H3-3B H4C3 HAGHL HDAC2 HDDC2 HEG1 HELLS HEPACAM HEPN1 HES1 HES4 HES6 HEY1 HGF HIC1 HIF1A HILPDA HIPK1 HKDC1 HLA-A HLA-B HLA-E HMGA1 HMGB1 HMGB2 HMGB3 HMGN1 HMGN2 HMGN3 HMGN5 HMMR HMOX1 HMX1 HNRNPA1 HNRNPA2B1 HNRNPAB HNRNPC HNRNPF HNRNPH1 HNRNPR HOATZ HOMER3 HOOK1 HOPX HOXB2 HOXB3 HOXB4 HOXB5 HOXB6 HOXB7 HOXB8 HPCA HPRT1 HRC HS6ST1 HS6ST3 HSBP1 HSD17B2 HSP90B1 HSPA12A HSPA1B HSPA4 HSPA5 HSPB1 HSPB6 HSPD1 HSPE1 HTR2C HYCC1 HYDIN ID1 ID2 ID3 ID4 IDH2 IER2 IER3 IFI16 IFI27 IFI27L1 IFI27L2 IFIT1 IFITM2 IFITM3 IFT22 IFT43 IFT46 IFT57 IGF1 IGFBP2 IGFBP3 IGFBP4 IGFBP5 IGFBP6 IGFBP7 IGLON5 IGSF10 IGSF21 IK IL11RA IL6ST ILDR2 ILF2 IMPA2 IMPDH1 IMPG1 IMPG2 INA INHBA INPP5K INSM1 IQCK ISG15 ISL1 ISLR ITGA8 ITGAV ITGB1 ITGB8 ITM2A ITM2B ITM2C ITPKB ITPR2 JAKMIP2 JAM2 JPT1 JUN JUNB KCNAB1 KCNB1 KCNB2 KCND2 KCNIP4 KCNJ10 KCNJ2 KCNJ3 KCNK1 KCNV2 KCTD12 KCTD17 KDELR2 KDELR3 KDM5B KDR KIAA1217 KIAA2012 KIDINS220 KIF11 KIF14 KIF15 KIF1A KIF1B KIF20B KIF21A KIF22 KIF23 KIF2A KIF2C KIF3A KIF4A KIF5A KIF5C KIF9 KIFC1 KITLG KLC1 KLHDC8B KLHL23 KLHL35 KLHL8 KMT2A KMT2E KNL1 KNSTRN KPNA2 KRT18 KRT8 LAMA4 LAMB1 LAMP2 LAMP5 LANCL3 LAPTM4A LAPTM4B LAYN LBH LDHA LDHB LGALS1 LGALS3 LGALS3BP LGALSL LGI1 LGI4 LGR4 LGR5 LHFPL6 LHX2 LHX4 LIAT1 LIMA1 LIMCH1 LINGO1 LITAF LIX1 LMNA LMNB1 LMO2 LMO3 LMOD1 LNP1 LOX LOXL2 LPAR4 LRP1 LRPAP1 LRRC17 LRRC23 LRRC39 LRRC3B LRRC46 LRRC4C LRRC9 LRRIQ1 LRRN1 LRRN2 LRTOMT LSAMP LSM5 LTBP1 LTBP4 LUC7L3 LUM LXN LY6E LY6H LYPLA1 LYPLA2 MAB21L1 MAB21L2 MACROD2 MAD2L1 MAD2L2 MAF MAFB MAGED1 MAGI2 MAK MAL2 MAML2 MAN2A1 MAOB MAP1B MAP1LC3A MAP1LC3B MAP2 MAP3K19 MAP4 MAP6 MAP7 MAP9 MAPK10 MAPT MARCKS MARCKSL1 MATN2 MBOAT2 MCC MCM4 MCM7 MCUB MDFI MDK MDM4 MEGF10 MEGF9 MEIS1 MEIS2 MEST METRN MEX3A MFAP2 MFAP4 MFGE8 MGARP MGP MGST1 MGST3 MID1 MIS18BP1 MITF MKI67 MLEC MLF1 MLLT1 MLLT11 MLLT3 MMD MMP2 MMP23B MMP24OS MNS1 MOAP1 MOB1B MOB3B MOK MORF4L1 MORF4L2 MORN2 MORN5 MPC1 MPDZ MPP4 MRC2 MRLN MRPL42 MRPS30 MRPS6 MSI1 MSX1 MSX2 MT-ATP6 MT-CO1 MT-CO2 MT-CO3 MT-CYB MT-ND1 MT-ND2 MT-ND3 MT-ND4 MT-ND4L MT-ND5 MT1E MT1G MT1X MT2A MT3 MXD3 MXI1 MXRA8 MYCBP2 MYDGF MYL12A MYL12B MYL4 MYL6 MYL9 MYLK MYO10 MYO6 MYO9A MYT1L MZT1 MZT2B NAALAD2 NALF1 NAMPT NANOS1 NAP1L1 NAP1L3 NASP NAV1 NBEA NBL1 NCAM1 NCAN NCAPG NCCRP1 NCOR2 NDC80 NDP NDRG2 NDRG4 NDUFA1 NDUFB1 NDUFB2 NDUFV2 NEDD4L NEGR1 NEK11 NEK2 NEK5 NELL2 NES NETO1 NEUROD1 NEUROD2 NEUROD4 NFASC NFIA NFIB NFIX NGFR NHERF1 NHLH1 NICOL1 NIPSNAP2 NKAIN3 NKAIN4 NLK NLRP1 NMB NME1 NME4 NME5 NMU NNAT NOG NOP53 NOTCH2 NOVA1 NPC2 NPHP1 NPM1 NPVF NPW NPY NQO1 NR2E3 NR2F1 NR2F2 NR3C1 NREP NRL NRN1 NRP2 NRSN1 NRXN1 NRXN2 NRXN3 NSD3 NSG1 NSG2 NSMF NT5DC1 NTM NTRK2 NTS NUCKS1 NUDC NUDCD2 NUDT1 NUDT14 NUDT4 NUF2 NUPR1 NUSAP1 NXNL1 OAF OBSL1 OCIAD2 ODF2L OGFRL1 OGN OLFM1 OLFML3 ONECUT1 ONECUT2 ONECUT3 OPN1MW OPRK1 ORC6 OSBP2 OSBPL1A OSCP1 OST4 OSTC OTX2 P4HA1 P4HA2 P4HB P4HTM PACRG PAFAH1B3 PAK3 PALLD PAMR1 PAQR4 PARD6B PARP1 PAX2 PAX6 PAX8 PBK PBX1 PBXIP1 PCBP4 PCDH9 PCLAF PCLO PCMTD2 PCNA PCOLCE PCP2 PCP4 PCSK1N PDC PDCD4 PDE4B PDE4DIP PDE5A PDE6A PDE6B PDE6C PDE6G PDE6H PDGFD PDGFRA PDGFRB PDGFRL PDIA3 PDIA4 PDIA6 PDLIM2 PDLIM3 PDLIM4 PDPN PDRG1 PEA15 PEBP1 PEG10 PENK PEX5L PFN1 PFN2 PGAM1 PGAP4 PGRMC2 PHACTR2 PHF14 PHGDH PHIP PHLDA1 PHLDA2 PHPT1 PHYHIPL PIERCE1 PIK3R1 PIMREG PIP5K1B PITPNA PJA1 PKIA PKIB PKIG PKM PLA2G5 PLAAT1 PLAAT3 PLAAT4 PLAC9 PLAGL1 PLAT PLCG2 PLCXD2 PLCXD3 PLD3 PLD4 PLD5 PLEC PLEKHA5 PLEKHB1 PLIN2 PLK1 PLK2 PLOD1 PLOD2 PLP1 PLPP3 PLS3 PLTP PLXDC1 PLXNA2 PMEL PMEPA1 PMP2 PMP22 PNISR PNRC1 PODXL2 POLE4 POLR2I POLR2L PON2 POSTN POU3F2 PPA1 PPFIA2 PPIA PPIB PPIC PPIL6 PPM1K PPP1R14B PPP1R14C PPP1R17 PPP1R1A PPP1R1B PPP1R42 PPP1R7 PPP2CB PPP2R2B PRC1 PRCD PRCP PRDM8 PRDX1 PRDX4 PRDX5 PRDX6 PRELID2 PRELP PRICKLE1 PRKCB PRL PRMT1 PRMT2 PRNP PROM1 PROX1 PRPH2 PRR11 PRR29 PRRC2C PRRG1 PRRX1 PRSS12 PRSS23 PRSS33 PRSS35 PRXL2A PSAP PSAT1 PSENEN PSIP1 PSRC1 PTBP2 PTGDS PTGIS PTH2 PTMS PTN PTP4A3 PTPN13 PTPRD PTPRG PTPRO PTPRZ1 PTTG1 PTTG1IP PVALB PYGL QDPR QKI RAB11FIP1 RAB13 RAB31 RAB34 RAB3A RAB4A RAB9B RABL3 RACGAP1 RAD21 RAD51AP1 RALGPS2 RALYL RAN RANBP1 RARRES2 RASD1 RASGRF1 RASSF2 RASSF4 RASSF9 RAX RAX2 RBFOX2 RBM39 RBMX RBP1 RBP3 RBP4 RCAN1 RCN1 RCN3 RCVRN RD3 RDH10 RDH12 RDH5 RDX REEP5 REEP6 RELN RERE RETREG1 REXO2 RFX3 RFX4 RGMA RGR RGS16 RGS2 RGS5 RGS9 RHEB RHO RHOA RHOBTB1 RHOBTB3 RHOC RHOT1 RIBC1 RIMS2 RLBP1 RNASE1 RND3 RNF152 ROBO1 ROBO2 ROM1 ROMO1 ROPN1L RORA RORB RP1 RPE65 RPGR RPL10 RPL10A RPL12 RPL13 RPL19 RPL22L1 RPL23 RPL23A RPL26 RPL28 RPL36 RPL36A RPL36AL RPL37 RPL4 RPL41 RPL5 RPL7 RPL7A RPL8 RPLP1 RPS10 RPS12 RPS14 RPS18 RPS2 RPS20 RPS24 RPS27 RPS27L RPS3 RPS4X RPS4Y1 RPS6 RPS7 RPS8 RRAD RRAS RRBP1 RRM1 RRM2 RS1 RSBN1L RSPH1 RSPH4A RSPH9 RSPO3 RTBDN RTN1 RTN3 RTN4 RUFY3 RUNX1T1 RUVBL1 RXRG S100A1 S100A10 S100A11 S100A13 S100A16 S100A6 S100B SAG SAMD11 SAMD7 SAMSN1 SAP30BP SAT1 SBK1 SCAMP1 SCARB2 SCG2 SCG3 SCG5 SCIN SCN2A SCRG1 SCRT2 SDC2 SDC3 SDCBP SEC11A SEC11C SEC62 SELENOK SELENOM SELENOP SELENOW SEMA5A SEMA6A SEMA6D SERF2 SERP1 SERPINE1 SERPINE2 SERPINE3 SERPINF1 SERPING1 SERPINH1 SERPINI1 SESN3 SESTD1 SEZ6L SEZ6L2 SFPQ SFRP1 SFRP2 SFRP5 SGIP1 SGO1 SGO2 SH3BGRL SH3BGRL3 SH3BP5 SH3GL3 SHANK2 SHD SIX3 SIX6 SKAP2 SKIL SKP1 SLAIN1 SLC12A7 SLC13A4 SLC16A1 SLC16A3 SLC16A8 SLC16A9 SLC17A7 SLC17A8 SLC1A2 SLC1A3 SLC1A7 SLC22A17 SLC22A8 SLC23A2 SLC24A2 SLC25A4 SLC25A5 SLC25A6 SLC2A1 SLC2A12 SLC32A1 SLC35F1 SLC35F3 SLC38A1 SLC38A5 SLC39A12 SLC3A2 SLC40A1 SLC4A7 SLC4A8 SLC5A3 SLC6A13 SLC6A6 SLC7A8 SLC8A1 SLCO3A1 SLFN5 SLIT2 SLITRK2 SLITRK6 SMAD2 SMC1A SMC2 SMC3 SMC4 SMIM19 SMIM5 SMOC1 SMOC2 SMPD3 SNAP25 SNCA SNCB SNCG SNRPB SNTG1 SNX10 SNX3 SOBP SOCS2 SOCS3 SOD1 SOD3 SORBS1 SORCS1 SOSTDC1 SOX11 SOX2 SOX4 SOX8 SOX9 SPA17 SPACA9 SPAG1 SPAG16 SPAG17 SPAG6 SPAG8 SPARC SPARCL1 SPATA17 SPATA33 SPATS2 SPATS2L SPC25 SPEF1 SPEF2 SPINK4 SPMIP6 SPOCK1 SPOCK3 SPP1 SPRY1 SPRY2 SPTAN1 SQSTM1 SRGAP1 SRGAP3 SRI SRM SRPRB SRPX SRRM3 SRRM4 SRSF10 SRSF5 SRSF9 SSB SSBP4 SSNA1 SSPN SSR2 SSR3 SSTR2 SSX2IP ST18 STK33 STMN1 STMN2 STMN4 STOML3 STON1 STOX1 STRIP2 STX3 STXBP1 STXBP5 SULF1 SULT1C4 SV2A SVBP SVIL SVIP SYBU SYNE2 SYNM SYNPR SYP SYPL1 SYT1 SYT11 SYT4 TAC3 TACC3 TAFA4 TAGLN TAGLN2 TAGLN3 TAPT1 TBX2 TCEAL4 TCEAL7 TCF21 TCF4 TCTN1 TEKT1 TEKT2 TENM3 TERF2IP TESC TEX9 TF TFAP2A TFAP2B TFPI TFPI2 TGFB1 TGFB1I1 TGFB2 TGFBI TGIF1 TGM2 TGOLN2 THBS1 THBS2 THRB THSD7A THY1 TIMP1 TIMP2 TIMP3 TJP1 TKT TLCD3B TLE3 TLE4 TLN1 TM4SF1 TM7SF2 TMED1 TMEFF2 TMEM107 TMEM123 TMEM132A TMEM14B TMEM14C TMEM163 TMEM191B TMEM196 TMEM215 TMEM231 TMEM232 TMEM237 TMEM47 TMEM54 TMEM59L TMEM67 TMEM91 TMEM98 TMOD1 TMPO TMSB10 TMSB15A TMSB4X TMX4 TNC TNFRSF11B TNFRSF12A TNFRSF1A TNFSF10 TNNI3 TNR TNRC6B TOP2A TOX3 TP53BP2 TPBG TPD52 TPD52L1 TPM1 TPM2 TPM3 TPM4 TPPP3 TPRN TPT1 TPX2 TRH TRIM44 TRIM47 TROAP TRPM1 TRPM3 TSC22D1 TSC22D4 TSGA10 TSPAN10 TSPAN4 TSPAN6 TSPAN7 TSPO TSTD1 TTC3 TTC9B TTK TTLL4 TTR TTYH1 TUBA1A TUBA1B TUBA1C TUBA4A TUBB TUBB2A TUBB2B TUBB4A TUBB4B TUBB6 TULP1 TUT4 TXN TXNIP TYMS TYRP1 UACA UBAP1L UBE2C UBE2S UBE2T UBL5 UBXN11 UCHL1 UGCG UNC119 UQCC2 UQCRH USP11 VAMP2 VAMP5 VASH2 VCAN VDAC3 VEGFA VEZF1 VGF VIM VKORC1 VOPP1 VPS36 VSTM2A VSTM2L VSX1 VSX2 VTN VXN WASF1 WASF2 WASF3 WDR38 WDR54 WDR72 WFDC1 WFIKKN2 WIF1 WLS WNT2B WRAP53 WSB1 WWTR1 XBP1 XRCC4 YBX1 YBX3 YPEL2 YPEL3 YTHDC1 YWHAB YWHAG YWHAH YWHAQ ZBBX ZBTB20 ZBTB38 ZDHHC2 ZEB1 ZEB2 ZFHX3 ZFHX4 ZFP36 ZFP36L1 ZFP36L2 ZFYVE16 ZHX1 ZIC1 ZIC2 ZMAT3 ZMIZ1 ZMYND10 ZNF292 ZNF302 ZNF326 ZNF385A ZNF385B ZNF385D ZNF487 ZNF503 ZNF521 ZNF804A ZWINT

Column: 41467_2024_47253_MOESM6_ESM.xlsx-iPSC-Differential_gene_expression_between_RP13_and_RP13-Cas9_iPSCs_calculated_using_DESeq2_Displayed_events_have_a_p-value_0_05
Genes (143): AADACL3 ADAMTS4 ANK1 ANKLE1 ANKRD1 ANKRD65 ANXA1 ANXA2 APEX1 ARHGAP40 ARSG ATP2B1 AXL BBC3 BCCIP BRINP1 BRIX1 CARMIL2 CASQ1 CAVIN1 CCDC88B CCNP CDC5L CDC7 CDKN2B CDKN2D CHST2 COA3 COL1A1 COL5A2 COL7A1 COX7A1 CSDC2 CTSF CXCL12 DDX18 DEK DGKA DHRS2 DNAJC6 DTL EDNRB ELAVL4 EMP1 ENO2 ENTREP1 EPHA3 EPHX3 EXTL3 FAH FAM24B FARSB FIBIN FMNL1 FOXC2 FRMD4A FRY FUBP1 GABRD GDPD5 GLS2 GPATCH2L GPATCH4 GREM1 GRPR H3-3B HMGB3 HMGCS1 HNRNPA3 ICE2 IFI6 KLHDC8A KLHL34 L1CAM LFNG LGALS3 LRRC61 LSM14A MACROH2A2 MAP3K4 MAPK10 MATR3 MFF MRGPRF MRPL1 NAALADL1 NID1 NPDC1 NSRP1 NUP107 OAS3 P4HA2 PAPOLA PCDHGA11 PCNX4 PDP1 PDS5B PDZRN3 PFKP PLAU PLD1 POLR3B PPP1R3B PPP2R1B PRKAA2 PSMC6 PTCH1 QNG1 QPCT RAB13 RAN RCHY1 S100A4 SCFD2 SLC17A9 SLC27A6 SLC30A8 SLC52A1 SLF1 SOX10 SRFBP1 SRSF3 SRSF7 ST6GALNAC6 STAG3 STBD1 STK32B TAGLN2 TARBP1 TDRD7 TENM3 TGFB1 TGFBR2 TIPE1 TOR4A TTC19 TUSC1 UPF2 XRCC5 ZBTB14 ZCCHC8 ZFP57 ZNF723

Column: 41467_2024_47253_MOESM6_ESM.xlsx-iPSC-Unnamed_7
Genes (145): AADACL3 ADAMTS4 ANK1 ANKLE1 ANKRD1 ANKRD65 ANXA1 ANXA2 APEX1 ARHGAP40 ARSG ATP2B1 AXL BBC3 BCCIP BRINP1 BRIX1 CARMIL2 CASQ1 CAVIN1 CCDC88B CCNP CDC5L CDC7 CDKN2B CDKN2D CHST2 COA3 COL1A1 COL5A2 COL7A1 COX7A1 CSDC2 CTSF CXCL12 DDX18 DEK DGKA DHRS2 DNAJC6 DTL EDNRB ELAVL4 EMP1 ENO2 ENTREP1 EPHA3 EPHX3 EXTL3 FAH FAM24B FARSB FIBIN FMNL1 FOXC2 FRMD4A FRY FUBP1 GABRD GDPD5 GLS2 GPATCH2L GPATCH4 GREM1 GRPR H3-3B HMGB3 HMGCS1 HNRNPA3 ICE2 IFI6 KLHDC8A KLHL34 L1CAM LFNG LGALS3 LRRC61 LSM14A MACROH2A2 MAP3K4 MAPK10 MATR3 MFF MRGPRF MRPL1 MT-ND2 MT-ND4L NAALADL1 NID1 NPDC1 NSRP1 NUP107 OAS3 P4HA2 PAPOLA PCDHGA11 PCNX4 PDP1 PDS5B PDZRN3 PFKP PLAU PLD1 POLR3B PPP1R3B PPP2R1B PRKAA2 PSMC6 PTCH1 QNG1 QPCT RAB13 RAN RCHY1 S100A4 SCFD2 SLC17A9 SLC27A6 SLC30A8 SLC52A1 SLF1 SOX10 SRFBP1 SRSF3 SRSF7 ST6GALNAC6 STAG3 STBD1 STK32B TAGLN2 TARBP1 TDRD7 TENM3 TGFB1 TGFBR2 TIPE1 TOR4A TTC19 TUSC1 UPF2 XRCC5 ZBTB14 ZCCHC8 ZFP57 ZNF723

Column: 41467_2024_47253_MOESM6_ESM.xlsx-RPE-Differential_gene_expression_between_RP13_and_RP13-Cas9_iPSC-derived_RPE_calculated_using_DESeq2_Displayed_events_have_a_p-value_0_05
Genes (925): ABCA9 ABCB5 ABCD2 ABHD14A ABHD14A-ACY1 ABLIM3 ABTB3 ACADS ACAP1 ACO2 ACTR3C ACY1 ADAD2 ADAM22 ADAMTS2 ADAMTS3 ADCY5 ADGRG2 ADIRF ADRA2C ADRB2 AGPAT2 AHNAK AIP AK1 AKAP12 AKR1B1 AKR1C3 AKR7A3 ALG1L2 ALKBH7 ANAPC11 ANAPC15 ANGPTL7 ANKFN1 ANKRD2 ANKRD29 ANKRD30BL ANO2 ANO4 ANP32B ANTKMT AOX1 AP1S3 AP2S1 APH1A APRT ARF5 ARL2 ARL6IP4 ARSF ARSJ ASB2 ASIC2 ASMTL ASPHD1 ATG4D ATOH8 ATOX1 ATP1A2 ATP5F1A ATP5F1E ATP5MC1 ATP5MC2 ATP5ME ATP5MF ATP5MG ATP5MJ ATP5PO ATP6V1C1 ATP8B1 ATPAF2 AURKAIP1 B3GALT6 BABAM1 BACC1 BAD BAG1 BAIAP2L2 BANF1 BBLN BCAP31 BCKDHA BDNF BEGAIN BLOC1S1 BOLA2 BOLA2B BRMS1 BTG2 C12orf57 C15orf61 C17orf107 C19orf53 C1orf122 C22orf15 C22orf39 C4orf50 C5orf46 C6orf132 C8orf82 CA13 CACNA2D2 CACNA2D3 CALD1 CALHM2 CALHM5 CALY CAMK2N1 CAPN13 CAPN2 CAPNS1 CASP1 CAV1 CAV2 CBFA2T3 CCBE1 CCDC12 CCDC167 CCDC28B CCDC6 CD320 CD52 CD63 CDH15 CDH24 CDK15 CENPB CENPV CENPX CEP126 CFAP410 CFH CHCHD10 CHCHD5 CHCHD6 CHMP2A CHMP6 CHTF18 CIAO3 CIB1 CIMIP2A CISD3 CITED4 CKS1B CLDN3 CLIC5 CLMB CLTB CNPY3 CNR1 COA3 COA4 COL1A1 COL1A2 COL3A1 COL4A1 COL5A1 COL5A2 COMT COPE COX14 COX4I1 COX4I2 COX5A COX5B COX6A1 COX6B1 COX6C COX7A2 COX7B COX7C COX8A CPNE7 CPNE8 CRB3 CREB3L1 CRISPLD2 CRLF1 CRX CSNK2B CST1 CST3 CST6 CTHRC1 CTNNA3 CTSF CTXN1 CUBN CXCL14 CYB5R2 CYC1 CYP1B1 CYP27A1 DBNDD2 DCAF11 DCAF15 DCDC2 DCHS2 DCTN3 DCXR DDX54 DEDD2 DGCR6L DGKG DHRS3 DHRSX DIRAS2 DNAJC4 DNPH1 DNTTIP1 DPCD DPM2 DPP7 DPYSL3 DSE DTX3L DUSP23 DYNC2I2 EBP ECHS1 ECI1 ECM1 ECSIT EDA2R EDF1 EDIL3 EDNRA EEF1D EEF1G EEIG2 EGR1 EIF3D EIF3G EIF3L EIF4E3 ELK3 ELOB EMC6 EMC9 EML6 ENDOG ENPP6 ENTPD6 EPHA7 EPPK1 ERBB3 ERGIC3 ERI3 ERP29 ESPN ESR2 EVA1B EXOSC4 EXOSC5 EXOSC7 FAAP20 FAHD2B FAM151A FAM169A FAM174B FAM174C FAM180A FAM24B FAM43A FAM50B FAP FAT3 FAU FBN1 FBP2 FBXL15 FBXW9 FILIP1L FIS1 FKBP2 FKBP8 FLRT1 FLYWCH2 FMN1 FMOD FNDC5 FOS FOSL2 FOXJ1 FRK FSCN3 FUOM FZD1 GABARAP GABPB2 GABRB2 GABRG3 GADD45GIP1 GALNT12 GAS2L3 GASK1B GATA5 GATD3 GBP1 GCAT GDF11 GDPD5 GGTLC2 GGTLC3 GHR GLB1L2 GLIPR1 GNB2 GNG5 GPNMB GPRIN3 GPX4 GREM1 GREM2 GRIA1 GRIA3 GSK3A GSTP1 GSTZ1 GTF2F1 HAAO HACL2 HAGH HAGHL HAPLN3 HAUS8 HBM HBZ HDGF HEXIM2 HHAT HIGD2A HINT1 HINT2 HNRNPA1 HNRNPA1L2 HNRNPA1L3 HOMER3 HRAS HRH1 HRK HS3ST3A1 HSD17B8 HSPBP1 HYPK IFI16 IFI27L1 IFI30 IGFBP7 IL1R1 INAFM1 INPP5D INSL3 IRAG1 IRF2BPL ISG15 ISOC2 ITGA1 ITGA11 ITGB3 IVNS1ABP JAKMIP1 JPH4 JSRP1 KAT8 KATNB1 KCNA2 KCND1 KCNF1 KCNJ3 KCNK13 KCNMB1 KCNT2 KCP KEAP1 KHDC1 KIAA1755 KIF5C KLF6 KLF7 KLHDC8B KLHL4 KLHL5 KLK4 KRT81 LAGE3 LAMA1 LAMTOR2 LAMTOR4 LAMTOR5 LCMT1 LDLRAD3 LEF1 LHX1 LMAN2 LMOD1 LOC102724737 LOC114841035 LOX LRRC24 LRRC73 LRRC8C LRRCC1 LRRTM1 LSM2 LSM4 LSR LUM LY6G5C LYRM4 MACROD1 MAD1L1 MAD2L2 MALT1 MAMDC2 MAN1A1 MAP2K2 MAPK8IP1 MAPT MBD3 MBLAC1 MCAM MCHR1 MCM5 MCRIP2 MDFIC MDGA1 MDH2 MED25 MESP1 METRN METTL26 MFGE8 MFSD6 MGMT MGP MICAL3 MMP16 MMP17 MOSPD2 MPST MRM3 MRPL12 MRPL14 MRPL2 MRPL24 MRPL27 MRPL28 MRPL38 MRPL41 MRPL43 MRPL52 MRPL53 MRPL54 MRPL55 MRPS12 MRPS18A MRPS18B MRPS24 MSI1 MSX2 MXRA5 MYG1 MYH11 MYLK MYOM2 MYOZ1 MZT2A MZT2B NAA38 NAALADL1 NACA NAT2 NAXE NCAM1 NCOA7 NDUFA1 NDUFA11 NDUFA13 NDUFA2 NDUFA3 NDUFA7 NDUFB1 NDUFB10 NDUFB2 NDUFB7 NDUFB8 NDUFB9 NDUFS4 NDUFS5 NDUFS6 NDUFS7 NDUFS8 NECTIN2 NEDD4 NELFE NENF NFE2 NFKBIL1 NHP2 NIBAN1 NICOL1 NIPAL2 NKD1 NLRP2 NME1 NME1-NME2 NME2 NMRAL1 NOP53 NOS1 NOSIP NPB NPR1 NPR3 NR2F6 NR4A3 NSFL1C NSG1 NSMAF NSMCE1 NT5DC1 NT5M NTRK2 NUBP2 NUDT14 NUDT4 NUGGC OAZ2 OTOGL OVCH2 OXCT1 OXER1 OXTR PAK3 PAK4 PALM2AKAP2 PAPPA PAQR4 PARK7 PARVB PAX6 PAXX PCBP2 PCDH15 PCDHA11 PCDHB11 PCDHB14 PCDHB8 PCDHB9 PCDHGA3 PDE5A PDE6B PDE6G PDLIM4 PDZRN4 PELP1 PET100 PEX16 PFDN5 PGAP3 PGLS PHB1 PHGDH PI15 PIGU PIH1D1 PIN1 PLA2R1 PLAC9 PLEKHB1 PLK2 PLLP PLPP3 PMF1 PMVK POLD2 POLR1D POLR1H POLR2E POLR2I POLR2L POP7 PPP1CA PPP1R12B PPP1R14B PPP1R3F PRADC1 PRAP1 PRDX1 PRDX2 PRDX5 PRICKLE2 PRKACB PRKCE PRKG2 PRMT1 PROM1 PRPF6 PRR5 PRR5L PRSS12 PRSS33 PRUNE2 PSMB1 PSMB10 PSMB3 PSMB4 PSMB6 PSMB7 PSMC3 PSMG3 PTDSS2 PTGDS PTGER1 PTGES2 PTGS2 PTOV1 PUF60 PVALB PXMP2 RAB11B RAC3 RACK1 RAD21L1 RANGRF RAPGEF5 RASGRP1 RASSF9 RAX RBBP8 RBP1 RELN RFXANK RGS7BP RHOT2 RNASEH2A RNASEK RNF181 RNF220 RNF5 RNFT2 ROMO1 RP9 RPL10 RPL10A RPL11 RPL12 RPL13 RPL13A RPL15 RPL17 RPL17-C18orf32 RPL18 RPL18A RPL19 RPL21 RPL22 RPL23 RPL23A RPL24 RPL26 RPL27 RPL27A RPL28 RPL29 RPL3 RPL30 RPL31 RPL32 RPL34 RPL35 RPL35A RPL36 RPL36A RPL36A-HNRNPH2 RPL36AL RPL37 RPL37A RPL38 RPL39 RPL4 RPL41 RPL5 RPL6 RPL7 RPL7A RPL8 RPL9 RPLP1 RPLP2 RPS10 RPS10-NUDT3 RPS11 RPS12 RPS13 RPS14 RPS15 RPS15A RPS16 RPS17 RPS18 RPS2 RPS20 RPS21 RPS23 RPS24 RPS25 RPS27 RPS27A RPS28 RPS29 RPS3 RPS3A RPS5 RPS6 RPS6KL1 RPS7 RPS8 RPS9 RSPO2 RUVBL2 RXRG RYR1 S1PR1 SAC3D1 SAMD9L SART1 SBK2 SCAND1 SCIN SCN4B SCRG1 SDC4 SDF2L1 SDHAF1 SDR42E1 SEC14L2 SEC61G SELENOK SELENOM SELENOW SEPTIN4 SERF2 SETDB2 SEZ6L2 SF3B2 SF3B5 SGTA SGTB SH3BGRL3 SIGIRR SLC16A3 SLC16A8 SLC25A10 SLC25A26 SLC25A38 SLC27A5 SLC38A11 SLC46A3 SLC49A3 SLFN13 SLX9 SMDT1 SNAI2 SNRNP25 SNRNP35 SNRPA SNRPD2 SOD1 SORBS1 SOX10 SOX15 SPAG17 SPAG7 SPATA18 SPEF1 SPPL2B SPTLC3 SRD5A1 SRSF9 SSC5D SSNA1 SSR2 SSU72 STARD7 STOML2 STUB1 STX11 STXBP2 STXBP5 STYXL1 SUMO3 SURF1 SURF2 SWT1 SYNC SYNGR2 SYT10 SYT14 SYT7 SYTL2 TAF10 TALDO1 TBL3 TENM4 TFPT TGFBI THBS2 THSD8 TIMM10 TIMM13 TIMM8B TLR4 TMED1 TMEM100 TMEM101 TMEM141 TMEM147 TMEM160 TMEM200A TMEM200C TMEM205 TMEM208 TMEM219 TMEM236 TMEM238 TMEM240 TMEM256 TMEM267 TMEM52 TMEM53 TMEM59L TMEM88 TNC TNFRSF12A TNFRSF18 TNIK TNNC1 TOMM7 TOR4A TPBG TPCN1 TPGS1 TPPP3 TPRN TRAP1 TRAPPC2L TRAPPC5 TRAPPC6A TREH TRIM22 TRIR TSPAN18 TSPAN2 TSR2 TSR3 TSSC4 TST TUBB4B TXN2 TXNL4A TXNRD2 UBA52 UBE2L6 UBE2M UBL5 UBXN1 UBXN11 UQCC2 UQCC3 UQCR10 UQCR11 UQCRB UQCRC1 UQCRH URGCP-MRPS24 UTRN UXT VAMP1 VAMP2 VAMP8 VCAN VCF2 VRK3 VTI1B WASHC2C WDHD1 WDR18 WDR74 WDR83 WDR83OS WFDC1 WFDC2 WFDC3 XAB2 YIF1B YJU2 YY2 ZBTB17 ZCCHC18 ZCCHC3 ZMAT3 ZMYND10 ZNF282 ZNF365 ZNF414 ZNF428 ZNF488 ZNF511-PRAP1 ZNF579 ZNF593 ZNF628 ZNF662 ZNF668 ZNF688 ZNF747 ZNF771 ZNF784 ZNF787 ZNF837 ZNHIT1 ZNHIT2 ZP3

Column: 41467_2024_47253_MOESM6_ESM.xlsx-RPE-Unnamed_7
Genes (925): ABCA9 ABCB5 ABCD2 ABHD14A ABHD14A-ACY1 ABLIM3 ABTB3 ACADS ACAP1 ACO2 ACTR3C ACY1 ADAD2 ADAM22 ADAMTS2 ADAMTS3 ADCY5 ADGRG2 ADIRF ADRA2C ADRB2 AGPAT2 AHNAK AIP AK1 AKAP12 AKR1B1 AKR1C3 AKR7A3 ALG1L2 ALKBH7 ANAPC11 ANAPC15 ANGPTL7 ANKFN1 ANKRD2 ANKRD29 ANKRD30BL ANO2 ANO4 ANP32B ANTKMT AOX1 AP1S3 AP2S1 APH1A APRT ARF5 ARL2 ARL6IP4 ARSF ARSJ ASB2 ASIC2 ASMTL ASPHD1 ATG4D ATOH8 ATOX1 ATP1A2 ATP5F1A ATP5F1E ATP5MC1 ATP5MC2 ATP5ME ATP5MF ATP5MG ATP5MJ ATP5PO ATP6V1C1 ATP8B1 ATPAF2 AURKAIP1 B3GALT6 BABAM1 BACC1 BAD BAG1 BAIAP2L2 BANF1 BBLN BCAP31 BCKDHA BDNF BEGAIN BLOC1S1 BOLA2 BOLA2B BRMS1 BTG2 C12orf57 C15orf61 C17orf107 C19orf53 C1orf122 C22orf15 C22orf39 C4orf50 C5orf46 C6orf132 C8orf82 CA13 CACNA2D2 CACNA2D3 CALD1 CALHM2 CALHM5 CALY CAMK2N1 CAPN13 CAPN2 CAPNS1 CASP1 CAV1 CAV2 CBFA2T3 CCBE1 CCDC12 CCDC167 CCDC28B CCDC6 CD320 CD52 CD63 CDH15 CDH24 CDK15 CENPB CENPV CENPX CEP126 CFAP410 CFH CHCHD10 CHCHD5 CHCHD6 CHMP2A CHMP6 CHTF18 CIAO3 CIB1 CIMIP2A CISD3 CITED4 CKS1B CLDN3 CLIC5 CLMB CLTB CNPY3 CNR1 COA3 COA4 COL1A1 COL1A2 COL3A1 COL4A1 COL5A1 COL5A2 COMT COPE COX14 COX4I1 COX4I2 COX5A COX5B COX6A1 COX6B1 COX6C COX7A2 COX7B COX7C COX8A CPNE7 CPNE8 CPPED1 CRB3 CREB3L1 CRISPLD2 CRLF1 CRX CSNK2B CST1 CST3 CST6 CTHRC1 CTNNA3 CTSF CTXN1 CUBN CXCL14 CYB5R2 CYC1 CYP1B1 CYP27A1 DBNDD2 DCAF11 DCAF15 DCDC2 DCHS2 DCTN3 DCXR DDX54 DEDD2 DGCR6L DGKG DHRS3 DHRSX DIRAS2 DNAJC4 DNPH1 DNTTIP1 DPCD DPM2 DPP7 DPYSL3 DSE DTX3L DUSP23 DYNC2I2 EBP ECHS1 ECI1 ECM1 ECSIT EDA2R EDF1 EDIL3 EDNRA EEF1D EEF1G EEIG2 EGR1 EIF3D EIF3G EIF3L EIF4E3 ELK3 ELOB EMC6 EMC9 EML6 ENDOG ENPP6 ENTPD6 EPHA7 EPPK1 ERBB3 ERGIC3 ERI3 ERP29 ESPN ESR2 EVA1B EXOSC4 EXOSC5 EXOSC7 FAAP20 FAHD2B FAM151A FAM169A FAM174B FAM174C FAM180A FAM24B FAM43A FAM50B FAP FAT3 FAU FBN1 FBP2 FBXL15 FBXW9 FILIP1L FIS1 FKBP2 FKBP8 FLRT1 FLYWCH2 FMN1 FMOD FNDC5 FOS FOSL2 FOXJ1 FRK FSCN3 FSTL1 FUOM FZD1 GABARAP GABPB2 GABRB2 GABRG3 GADD45GIP1 GALNT12 GAS2L3 GASK1B GATA5 GATD3 GBP1 GCAT GDF11 GDPD5 GGTLC2 GGTLC3 GHR GLB1L2 GLIPR1 GNB2 GNG5 GPNMB GPRIN3 GPX4 GREM1 GREM2 GRIA1 GRIA3 GSK3A GSTP1 GSTZ1 GTF2F1 HAAO HACL2 HAGH HAGHL HAPLN3 HAUS8 HBM HBZ HDGF HEXIM2 HHAT HIGD2A HINT1 HINT2 HNRNPA1 HNRNPA1L2 HNRNPA1L3 HOMER3 HRAS HRH1 HRK HS3ST3A1 HSD17B8 HSPBP1 HYPK IFI16 IFI27L1 IFI30 IGFBP7 IL1R1 INAFM1 INPP5D INSL3 IRAG1 IRF2BPL ISG15 ISOC2 ITGA1 ITGA11 ITGB3 IVNS1ABP JAKMIP1 JPH4 JSRP1 KAT8 KATNB1 KCNA2 KCND1 KCNF1 KCNJ3 KCNK13 KCNMB1 KCNT2 KCP KEAP1 KHDC1 KIAA1755 KIF5C KLF6 KLF7 KLHDC8B KLHL4 KLHL5 KLK4 KRT81 LAGE3 LAMA1 LAMTOR2 LAMTOR4 LAMTOR5 LCMT1 LDLRAD3 LEF1 LHX1 LMAN2 LMOD1 LOX LRRC24 LRRC73 LRRC8C LRRCC1 LRRTM1 LSM2 LSM4 LSR LUM LY6G5C LYRM4 MACROD1 MAD1L1 MAD2L2 MALT1 MAMDC2 MAN1A1 MAP2K2 MAPK8IP1 MAPT MBD3 MBLAC1 MCAM MCHR1 MCM5 MCRIP2 MDFIC MDGA1 MDH2 MED25 MESP1 METRN METTL26 MFGE8 MFSD6 MGMT MGP MICAL3 MMP16 MMP17 MOSPD2 MPST MRM3 MRPL12 MRPL14 MRPL2 MRPL24 MRPL27 MRPL28 MRPL38 MRPL41 MRPL43 MRPL52 MRPL53 MRPL54 MRPL55 MRPS12 MRPS18A MRPS18B MRPS24 MSI1 MSX2 MXRA5 MYG1 MYH11 MYLK MYOM2 MYOZ1 MZT2A MZT2B NAA38 NAALADL1 NACA NAT2 NAXE NCAM1 NCOA7 NDUFA1 NDUFA11 NDUFA13 NDUFA2 NDUFA3 NDUFA7 NDUFB1 NDUFB10 NDUFB2 NDUFB7 NDUFB8 NDUFB9 NDUFS4 NDUFS5 NDUFS6 NDUFS7 NDUFS8 NECTIN2 NEDD4 NELFE NENF NFE2 NFKBIL1 NHP2 NIBAN1 NICOL1 NIPAL2 NKD1 NLRP2 NME1 NME1-NME2 NME2 NMRAL1 NOP53 NOS1 NOSIP NPB NPR1 NPR3 NR2F6 NR4A3 NSFL1C NSG1 NSMAF NSMCE1 NT5DC1 NT5M NTRK2 NUBP2 NUDT14 NUDT4 NUGGC OAZ2 OTOGL OVCH2 OXCT1 OXER1 OXTR PAK3 PAK4 PALM2AKAP2 PAPPA PAQR4 PARK7 PARVB PAX6 PAXX PCBP2 PCDH15 PCDHA11 PCDHB11 PCDHB14 PCDHB8 PCDHB9 PCDHGA3 PDE5A PDE6B PDE6G PDLIM4 PDZRN4 PELP1 PET100 PEX16 PFDN5 PGAP3 PGLS PHB1 PHGDH PI15 PIGU PIH1D1 PIN1 PLA2R1 PLAC9 PLEKHB1 PLK2 PLLP PLPP3 PMF1 PMVK POLD2 POLR1D POLR1H POLR2E POLR2I POLR2L POP7 PPP1CA PPP1R12B PPP1R14B PPP1R3F PRADC1 PRAP1 PRDX1 PRDX2 PRDX5 PRICKLE2 PRKACB PRKCE PRKG2 PRMT1 PROM1 PRPF6 PRR5 PRR5L PRSS12 PRSS33 PRUNE2 PSMB1 PSMB10 PSMB3 PSMB4 PSMB6 PSMB7 PSMC3 PSMG3 PTDSS2 PTGDS PTGER1 PTGES2 PTGS2 PTOV1 PUF60 PVALB PXMP2 RAB11B RAC3 RACK1 RAD21L1 RANGRF RAPGEF5 RASGRP1 RASSF9 RAX RBBP8 RBP1 RELN RFXANK RGS7BP RHOT2 RNASEH2A RNASEK RNF181 RNF220 RNF5 RNFT2 ROMO1 RP9 RPL10 RPL10A RPL11 RPL12 RPL13 RPL13A RPL15 RPL17 RPL17-C18orf32 RPL18 RPL18A RPL19 RPL21 RPL22 RPL23 RPL23A RPL24 RPL26 RPL27 RPL27A RPL28 RPL29 RPL3 RPL30 RPL31 RPL32 RPL34 RPL35 RPL35A RPL36 RPL36A RPL36A-HNRNPH2 RPL36AL RPL37 RPL37A RPL38 RPL39 RPL4 RPL41 RPL5 RPL6 RPL7 RPL7A RPL8 RPL9 RPLP1 RPLP2 RPS10 RPS10-NUDT3 RPS11 RPS12 RPS13 RPS14 RPS15 RPS15A RPS16 RPS17 RPS18 RPS2 RPS20 RPS21 RPS23 RPS24 RPS25 RPS27 RPS27A RPS28 RPS29 RPS3 RPS3A RPS5 RPS6 RPS6KL1 RPS7 RPS8 RPS9 RSPO2 RUVBL2 RXRG RYR1 S1PR1 SAC3D1 SAMD9L SART1 SBK2 SCAND1 SCIN SCN4B SCRG1 SDC4 SDF2L1 SDHAF1 SDR42E1 SEC14L2 SEC61G SELENOK SELENOM SELENOW SEPTIN4 SERF2 SETDB2 SEZ6L2 SF3B2 SF3B5 SGTA SGTB SH3BGRL3 SIGIRR SLC16A3 SLC16A8 SLC25A10 SLC25A26 SLC25A38 SLC27A5 SLC38A11 SLC46A3 SLC49A3 SLFN13 SLX9 SMDT1 SNAI2 SNRNP25 SNRNP35 SNRPA SNRPD2 SOD1 SORBS1 SOX10 SOX15 SPAG17 SPAG7 SPATA18 SPEF1 SPPL2B SPTLC3 SRD5A1 SRSF9 SSC5D SSNA1 SSR2 SSU72 STARD7 STOML2 STUB1 STX11 STXBP2 STXBP5 STYXL1 SUMO3 SURF1 SURF2 SWT1 SYNC SYNGR2 SYT10 SYT14 SYT7 SYTL2 TAF10 TALDO1 TBL3 TENM4 TFPT TGFBI THBS2 THSD8 TIMM10 TIMM13 TIMM8B TLR4 TMED1 TMEM100 TMEM101 TMEM141 TMEM147 TMEM160 TMEM200A TMEM200C TMEM205 TMEM208 TMEM219 TMEM236 TMEM238 TMEM240 TMEM256 TMEM267 TMEM52 TMEM53 TMEM59L TMEM88 TNC TNFRSF12A TNFRSF18 TNIK TNNC1 TOMM7 TOR4A TPBG TPCN1 TPGS1 TPPP3 TPRN TRAP1 TRAPPC2L TRAPPC5 TRAPPC6A TREH TRIM22 TRIR TSPAN18 TSPAN2 TSR2 TSR3 TSSC4 TST TUBB4B TXN2 TXNL4A TXNRD2 UBA52 UBE2L6 UBE2M UBL5 UBXN1 UBXN11 UQCC2 UQCC3 UQCR10 UQCR11 UQCRB UQCRC1 UQCRH URGCP-MRPS24 UTRN UXT VAMP1 VAMP2 VAMP8 VCAN VCF2 VRK3 VTI1B WASHC2C WDHD1 WDR18 WDR74 WDR83 WDR83OS WFDC1 WFDC2 WFDC3 XAB2 YIF1B YJU2 YY2 ZBTB17 ZCCHC18 ZCCHC3 ZMAT3 ZMYND10 ZNF282 ZNF365 ZNF414 ZNF428 ZNF488 ZNF511-PRAP1 ZNF579 ZNF593 ZNF628 ZNF662 ZNF668 ZNF688 ZNF747 ZNF771 ZNF784 ZNF787 ZNF837 ZNHIT1 ZNHIT2 ZP3
